Paper: PMC12178199
Gene lists read by software from the paper's tables and supplementary files (Rummagene). Names were converted to human gene symbols, whatever the organism studied; row order is not kept.

Column: IJMR-161-4-386.nxml-Table-Analyte
Genes (5): IL10 IL13 IL2 IL4 IL5
